Paper: PMC9668885
Gene lists read by software from the paper's tables and supplementary files (Rummagene). Names were converted to human gene symbols, whatever the organism studied; row order is not kept.

Column: Data_Sheet_1.docx-5-Target_gene
Caption: list of predicted target genes and the unique transcription factor genes are given in **Supplementary Tables 1**  Click here for additional data file
Genes (5): ATP2B1 IL6 PIK3R3 PRKCA PTCH1
